Gene lists read by software from the paper's tables and supplementary files (Rummagene). Names were converted to human gene symbols, whatever the organism studied; row order is not kept.

Genes (15): STIMATE, CEP120, ADCY3, TMEM18, PPP4C, SEC16B, GPR139, IFT56, MC4R, SLC68A1, CDKAL1, ACYP2, ALDOA, STK33, GNPDA2
Column: bbae389.nxml-Table_2-GENE

Genes (11): ZPR1, SKOR1, SIK3, SEC16B, APOA5, STIMATE, ADCY3, CDKAL1, MC4R, LPL, CETP
Column: bbae389.nxml-Table_3-Unnamed_2

Genes (24): SPCS1, ADCY3, PAFAH1B2, LPL, GNL3, APOA1, UQCC5, BDNF, SLC68A1, ITIH1, NT5DC2, SIK3, SKOR1, PBRM1, MLXIPL, NEK4, EFR3B, CDKAL1, PCSK7, MAP2K5, APOA4, BUD13, GLT8D1, ZPR1
Column: bbae389.nxml-Table_4-GENE

Genes (103): SSBP3, DOC2A, GNL3, ASB3, STAB1, TRAFD1, SNRPD2, STK39, PTCD1, RGS17, CDH7, SLC22A12, PSME4, CEP120, DMWD, PLEKHA6, KCNH5, ERLEC1, TMEM219, ARPC1A, STK33, GAREM1, SIK3, CHAC2, NT5DC2, QPCTL, NEK4, TNRC6B, SEZ6L2, ALDOA, SFMBT1, AUTS2, KCTD13, ZC3H4, IGF2BP2, HECTD4, FOXO3, FBXO46, GLT8D1, MAPK3, RPH3A, BDNF, CBX1, ATP5MF-PTCD1, LPL, SKAP1, SPCS1, APOA4, ZPR1, TAOK2, PAFAH1B2, ALDH2, STIMATE, BEND5, TAF4, PBRM1, NCOA1, PNPO, APOA1, NAA25, ADCY3, ACYP2, AGBL4, BAIAP2, GPR75, NFE2L1, SKOR1, PPP4C, PCSK7, ARPC1B, INO80E, SLC68A1, EFR3B, CRTC1, MC4R, CENPO, GPR75-ASB3, CYP3A5, MUSTN1, TBX6, FIMP1, UQCC5, STIMATE-MUSTN1, TLCD3B, ERP29, ZEB1, ESRP1, AS3MT, KCNA2, CDKAL1, ASPHD1, GIPR, BUD13, YPEL3, ADGRV1, ZNF789, SERPINC1, SUFU, PPRC1, ZKSCAN5, ITIH4, ITIH1, SNX11
Column: supplmaterial_genetic_determinants_of_obesity_in_korean_populations_jyjo_bbae389.docx-3-GENE

Paper: PMC11359806
